Paper: PMC9371601
Gene lists read by software from the paper's tables and supplementary files (Rummagene). Names were converted to human gene symbols, whatever the organism studied; row order is not kept.

Column: elife-80778-supp9.xlsx-combined_table_RNAseq-ext_gene
Caption: found in the Stentor genome, 110 (19%) were differentially expressed during regeneration in Stentor (**Supplementary file 9**)  Comparison of differential gene expression during regeneration in Stentor coeruleus and zebrafish optic nerve
Genes (61): TMEM18, VTA1, ARHGAP22, CCDC22, ENO2, SHMT1, LENG9, VPS33A, MCM7, VTI1A, ABCC5, RPL18, DGKE, MAP3K13, RAP1B, PPP5C, CMTR1, BBS5, PDE1C, CHKA, AGTPBP1, NOP2, RPL9, MSRA, GTPBP4, GPATCH4, ABHD16A, WDR17, ASCC3, CTSZ, PMM1, MYBL1, KCNAB2, CCT5, GTPBP1, SLC75A1, CTSC, ILK, CTSA, USP24, PPP3CA, SNRPG, EIF2AK2, ATP8B4, ABL1, CPA6, ATP6V1H, ATG16L2, KIF1B, ETFDH, CAMK2A, KRI1, EEF1G, RPS13, RRP12, ACSBG2, CDK14, DESI2, ABHD4, KCNB1, MARK1

Column: elife-80778.nxml--Unnamed_0
Caption: to act as basal bodies for the cilia of the MB of the OA. **Table 1**  List of centriole/basal body genes in the oral apparatus (OA)-specific module (Figure 2A)SAS6STILPOC5POC11/CCD77POC18/WDR67/Tbc31VFL3GCP2GCP4JouberinMKS1MKS6XRP2/TBCCRTTNCCD61Bld10/CEP135CEP350POC16Centrin 2CEP44POC12Centrin 3MKS3LRRC45
Genes (13): POC5, STIL, CEP350, TUBGCP4, CCDC61, MKS1, WDR90, LRRC45, CEP44, TMEM67, CC2D2A, RTTN, SASS6
